Source: Rummagene, which extracts columns of genes from supplementary tables. Genes are given as human symbols even where the study used another organism, and not in the table's order.

Genes (7): DMRT1 SOX9 ACTB WNT4 FOXL2 CUL4B CTNNB1
Column: 40659_2024_583_MOESM1_ESM.docx-0-Gene

Paper: PMC11705720
